Source: Rummagene, which extracts columns of genes from supplementary tables. Genes are given as human symbols even where the study used another organism, and not in the table's order.

Genes (11): ANKRD36C CNN2 GPSM1 TPSAB1 OR2T29 SCUBE1 FRG1 TBC1D26 PABPC3 DKKL1 LMO7
Column: 13048_2020_Article_740.nxml--Gene
Caption: We performed WES on **1**  Information about candidate gene (ND: no date)1000 genomesOR2T29ANKRD36CFRG1sPSPHPABPC3LMO7TPSAB1TBC1D26CNN2DKKL1SCUBE1GPSM1

Paper: PMC7680585
